Paper: PMC5295377
Gene lists read by software from the paper's tables and supplementary files (Rummagene). Names were converted to human gene symbols, whatever the organism studied; row order is not kept.

Column: oncotarget-07-57618.nxml--Genes
Caption: International, USA was used to design specific primers based on known chicken sequences (Table **2**)  Primers used in the present studyRyR1RyR3SERCA1sSLC8A1PMCA1CACNA1STRPC1TRPC3STIM1ORAI1β-actinGAPDH
Genes (8): TRPC3, CACNA1S, ATP2B1, STIM1, SLC8A1, GAPDH, ORAI1, TRPC1
